Paper: PMC11470999
Source: Rummagene, which extracts columns of genes from supplementary tables. Genes are given as human symbols even where the study used another organism, and not in the table's order.

Column: MCO2-5-e758-s001.docx-0-Gene_Name
Genes (13): PRKDC, NUP107, ATP2A2, GCN1, ATP2A1, HRNR, INTS5, XPO7, XPO1, TTI1, IPO5, DSC1, FLG

Column: MCO2-5-e758-s001.docx-1-Interactor
Genes (178): ASXL1, KIR2DL4, TUBB, ACTR1A, LRFN4, TACSTD2, NPTN, C5AR1, P2RY8, PTK2, PTPRN, CDK1, MFN2, CEP128, CSPP1, GSK3B, TRIM67, CYB5B, EDNRB, BTNL9, COMTD1, NDC80, TDRD3, ST6GAL1, RNF183, FXYD6, FPR1, TOPBP1, WDR36, FZD10, VASN, LAMP1, RPA1, CHRM4, ZC2HC1A, KDM1A, SEMA4C, GBF1, EGLN3, RAB7A, SCN2B, DNAJA1, IL1R2, SGO1, CXCR4, RNF4, HDAC1, CDH1, CD274, SYNCRIP, CEP152, F2RL1, CLEC16A, BRCA1, TNIP2, HTR2C, B3GNT8, GSK3A, STUB1, PSMA3, RCOR1, LMAN1, RPA2, POC1B, VIPR2, P2RY10, TIPARP, JTB, SLC25A28, UNC5B, LRRC59, CDK12, FAM234A, PHF21A, GCGR, PRRC2A, UNC93B1, SMC5, BAP1, DUSP12, PNKD, WWC3, SLC30A4, CD83, ALDH3A2, CIP2A, EFNA4, SYMPK, TNFSF13B, PSMA1, LRRC4, GAN, RBM5, MLNR, BCAR1, VSIG1, NTRK1, NPY2R, GYPA, GOLGA4, CEP192, CEP104, EGFR, SIGLECL1, ENOSF1, UBR5, IMPDH2, SNCA, FXYD3, PPP1R10, PIK3R1, ACKR5, RPS27A, TSPAN10, CSTF2T, DHFR2, NEK2, EFNA5, OPALIN, PLEKHA4, CFTR, MYC, TPST2, PPP2R5C, RAB18, RICTOR, KBTBD4, KDF1, CNTROB, DDRGK1, PARP1, ARMC5, RPA3, ABCE1, SH2D3C, HCST, NXF1, PPP2R1A, LMBR1L, RNF2, EFNB1, P2RY6, AVPR2, VCP, PTPRM, VCL, CENPC, CEACAM21, STIP1, PPEF2, DYNC1LI1, VHL, ACP3, NF1, PRNP, MED4, UCHL1, LRRC61, XPO1, CAPZB, PHLPP1, CCAR1, LAMB2, VSIG2, GPR17, RAB11A, CD40, DHX29, CA14, STOM, ZRANB1, TNRC6C, G3BP1, ADGRB1, OFD1, PTGER3, MFNG, CUL3
